Paper: PMC9338292 (part 3 of 7)
Gene lists read by software from the paper's tables and supplementary files (Rummagene). Names were converted to human gene symbols, whatever the organism studied; row order is not kept.

Column: 41467_2022_32098_MOESM13_ESM.xlsx-Fig4j-AFF1_DE
Genes (2458): A2ML1, AAAS, AADAT, AARS2, ABAT, ABCA1, ABCA12, ABCB6, ABCD1, ABHD10, ABHD4, ABI1, ABL2, ABLIM2, ABLIM3, ABTB2, ACADVL, ACD, ACHE, ACKR2, ACOX1, ACP7, ACSS1, ACTR3B, ACVR1C, ACVR2B, ADAM15, ADAM19, ADAM9, ADAMTS1, ADAMTS14, ADAMTS15, ADAMTS6, ADAMTS9, ADAMTSL1, ADAMTSL4, ADAT2, ADCK5, ADCY3, ADGRF1, ADGRF4, ADGRG6, ADGRL2, ADIRF, ADISSP, ADORA2B, ADSL, AFAP1, AFF1, AFF4, AFG2A, AGMAT, AGO4, AGPAT5, AGR2, AHCY, AK4, AKAP13, AKAP19, AKAP7, AKIRIN1, AKR1C3, AKT3, AKTIP, ALDH16A1, ALDH18A1, ALDH1B1, ALDH3A1, ALDH4A1, ALDH7A1, ALG10, ALKBH2, ALMS1, ALPL, AMD1, AMIGO1, AMIGO2, AMOTL2, AMPD2, AMPD3, ANAPC1, ANAPC5, ANGPTL2, ANGPTL4, ANKLE1, ANKLE2, ANKRD13A, ANKRD2, ANKRD22, ANKRD33B, ANKRD45, ANKRD46, ANKRD65, ANKS6, ANLN, ANO1, ANO4, ANXA2, ANXA9, AP1G2, APBB3, APCDD1, APEH, APH1B, APLN, AQP3, AQP9, ARAP2, ARHGAP11A, ARHGAP11B, ARHGAP19, ARHGAP25, ARHGAP27, ARHGAP30, ARHGAP42, ARHGDIB, ARHGEF10L, ARHGEF19, ARHGEF37, ARHGEF39, ARHGEF40, ARID3A, ARID3B, ARL13B, ARL2, ARL9, ARMC6, ARMCX6, ARRB1, ARRB2, ARVCF, ASAP2, ASF1B, ASL, ASPHD1, ASPM, ATAD2, ATAD3A, ATAD5, ATF3, ATG14, ATG4C, ATG9B, ATIC, ATL1, ATL2, ATOSA, ATOSB, ATP10B, ATP11C, ATP12A, ATP13A3, ATP2B4, ATP2C2, ATP6V1G1, ATP9A, ATXN1, ATXN7L3B, AUH, AUNIP, AURKA, AURKB, AUTS2, AZGP1, B3GALNT1, B3GNT3, B3GNT8, B4GALT1, BAG2, BAMBI, BANF1, BARD1, BAZ2B, BBC3, BBS1, BBS5, BCAM, BCKDHA, BCL2, BCL2L12, BCS1L, BDH1, BDKRB1, BEAN1, BEST1, BHLHE40, BICDL2, BIRC3, BIRC5, BKGD, BLACAT1, BLM, BLMH, BLZF1, BMAL2, BMF, BMI1, BMP2, BMP8B, BMPER, BNIP3L, BNIPL, BOC, BOP1, BORA, BPGM, BRCA1, BRCA2, BRI3BP, BRIP1, BRIX1, BRPF3, BRSK1, BRWD1, BSPRY, BTF3, BTG1, BTG2, BTN2A1, BTN2A2, BTN3A3, BUB1, BUB1B, BUD13, BZW2, C11orf91, C12orf56, C15orf62, C18orf32, C18orf54, C19orf81, C1QBP, C1orf116, C1orf52, C1orf74, C21orf58, C2CD4C, C3, C3orf18, C3orf52, C4orf46, C5orf34, C6orf120, C6orf15, C6orf52, C8orf58, C8orf88, C9orf40, CA11, CA12, CAB39, CAB39L, CACFD1, CACNG4, CACYBP, CAD, CADM4, CALB1, CALCOCO1, CALHM5, CALML3, CAMK2N1, CAMKK1, CAND2, CAPNS2, CASP1, CASP9, CASZ1, CATSPERB, CBR1, CBR3, CBX2, CC2D2A, CCDC112, CCDC126, CCDC138, CCDC146, CCDC149, CCDC150, CCDC152, CCDC18, CCDC184, CCDC186, CCDC34, CCDC50, CCDC61, CCDC74B, CCDC77, CCDC8, CCDC80, CCDC86, CCDC9B, CCL20, CCL5, CCN1, CCN2, CCNA2, CCNB1, CCNB1IP1, CCNB2, CCND1, CCNE2, CCNF, CCNG2, CCNJ, CCNJL, CCNT2, CCP110, CCPG1, CD1D, CD24, CD320, CD58, CD59, CD68, CD82, CDC14A, CDC20, CDC25A, CDC25B, CDC25C, CDC42BPG, CDC45, CDC6, CDC7, CDCA2, CDCA3, CDCA5, CDCA7, CDCA7L, CDCA8, CDH2, CDK1, CDK16, CDK4, CDK5R1, CDKL1, CDKL5, CDKN1A, CDKN1B, CDKN1C, CDKN2C, CDKN3, CDR2L, CDS1, CDSN, CDT1, CEACAM1, CEACAM19, CEACAM6, CELF2, CENPA, CENPE, CENPF, CENPH, CENPI, CENPK, CENPL, CENPM, CENPN, CENPO, CENPP, CENPQ, CENPS, CENPU, CENPW, CEP126, CEP128, CEP15, CEP152, CEP55, CEP78, CEP83, CERCAM, CFAP119, CFAP263, CFL2, CFLAR, CGAS, CGN, CGNL1, CGREF1, CHAC1, CHAC2, CHAF1A, CHAF1B, CHCHD4, CHEK1, CHEK2, CHERP, CHIC2, CHMP3, CHMP4C, CHP2, CHPT1, CHRNA5, CHRNB1, CHST10, CHST6, CHTF18, CILP2, CIP2A, CIT, CITED2, CKAP2, CKAP2L, CKMT1A, CKMT1B, CKS1B, CKS2, CLCA2, CLCF1, CLCN5, CLDN1, CLDN11, CLDN16, CLDN23, CLDN3, CLDN4, CLDN7, CLDND1, CLIC4, CLIP1, CLIP3, CLIP4, CLK4, CLN6, CLSPN, CLTRN, CLUH, CMSS1, CMTM3, CNFN, CNGA1, CNKSR1, CNOT12, CNTLN, CNTN3, CNTNAP1, CNTRL, COBL, COG5, COL11A1, COL13A1, COL18A1, COL22A1, COL3A1, COL4A5, COL6A1, COL6A2, COL7A1, COQ2, COQ3, COQ4, COQ8A, CORO2B, CORO6, COX6B2, COX7A1, COXFA4L3, CPAP, CPE, CPEB2, CPEB4, CPED1, CPNE1, CPNE4, CPNE7, CPS1, CPVL, CRABP2, CRACR2A, CRB3, CRCT1, CREB3L1, CREBRF, CRKL, CRYBG2, CSE1L, CSF2, CSMD2, CSNK1G2, CSPG4, CSRNP1, CSRNP2, CST6, CTDNEP1, CTNNAL1, CTNNBIP1, CTRL, CTSV, CTU2, CUEDC1, CUL9, CWH43, CXADR, CXCL1, CXCL14, CXCL16, CXCL5, CXCL6, CXCL8, CYB5D1, CYB5R1, CYBRD1, CYGB, CYLD, CYP1B1, CYP24A1, CYP27B1, CYP2J2, CYP3A5, CYRIA, CYTH1, CYTH2, DAPK1, DAPK2, DAPP1, DARS2, DBF4, DBF4B, DBN1, DBNDD1, DBP, DCBLD2, DCDC2, DCLRE1B, DCP2, DCUN1D3, DDAH1, DDB2, DDIAS, DDIT3, DDN, DDX11, DDX21, DDX39A, DDX41, DEK, DENND1B, DENND2A, DENND2C, DENND3, DEPDC1, DEPDC1B, DEPP1, DHDH, DHFR, DHFR2, DHODH, DHRS12, DHRS13, DHRS4L2, DHX34, DHX37, DIAPH3, DIPK2A, DKC1, DLG1, DLG3, DLGAP5, DLK2, DLL1, DLX1, DMC1, DMPK, DNA2, DNAAF3, DNAAF5, DNAAF9, DNAH14, DNAJB1, DNAJB2, DNAJB5, DNAJB9, DNAJC6, DNAJC9, DNER, DNMT1, DNMT3A, DOCK10, DOCK11, DOCK2, DONSON, DOP1B, DPCD, DPH5, DPP4, DPYSL3, DSC2, DSCAM, DSCC1, DSG3, DTL, DTNA, DTYMK, DUS3L, DUS4L-BCAP29, DUSP1, DUSP10, DUSP16, DUSP9, DUT, DYNC2H1, DYNC2I2, DYNLT3, DYRK3, DZIP1, E2F1, E2F2, E2F8, EARS2, EBNA1BP2, EBPL, ECM1, EDA2R, EDARADD, EDN1, EDNRA, EEA1, EEF1E1, EEF2K, EEIG1, EFHC2, EFNA1, EFR3B, EFTUD2, EGR3, EHF, EIF3B, ELAVL2, ELF3, ELFN2, ELOVL4, ELP5, EMC1, EMC9, EME1, EMP1, EMP2, ENDOU, ENO2, ENOSF1, ENTR1, EOMES, EPAS1, EPB41, EPB41L4B, EPGN, EPHB3, EPHX1, EPHX3, EPN3, EPOR, EPS8, EPS8L1, ERBB3, ERCC6L, EREG, ERLIN1, ERV3-1, ERVMER34-1, ESCO2, ESPL1, ETV5, EVA1B, EVA1C, EXO1, EXOC6, EXOSC2, EXOSC5, EXOSC8, EXOSC9, EXPH5, EZH2, EZR, F12, FA2H, FAAP24, FABP5, FAM107B, FAM111B, FAM131A, FAM13A, FAM161A, FAM167A, FAM216A, FAM228B, FAM229B, FAM234B, FAM241A, FAM3C, FAM81A, FAM89B, FANCA, FANCB, FANCD2, FANCE, FANCG, FANCI, FANCL, FANCM, FAR2, FARS2, FARSB, FASN, FAT2, FAXDC2, FBF1, FBL, FBP1, FBRSL1, FBXL16, FBXL20, FBXO10, FBXO27, FBXO3, FBXO32, FBXO4, FBXO5, FBXW10B, FCGRT, FCHO2, FCHSD1, FDXR, FEM1C, FEN1, FERMT1, FERMT2, FEZ1, FGD3, FGD4, FGD6, FGF11, FGF5, FGFBP1, FGFR3, FGFR4, FICD, FIGNL1, FILIP1L, FIRRM, FKBP11, FKBP1B, FKBP5, FLNC, FMNL3, FN1, FNDC10, FNDC3B, FNDC4, FNIP1, FOLR3, FOS, FOXM1, FOXO3, FOXQ1, FOXRED1, FOXRED2, FREM1, FRK, FST, FSTL1, FTCDNL1, FTH1, FTL, FUCA1, FUT3, FXN, FXYD5, FYCO1, FZD1, FZD2, FZD7, G6PC3, G6PD, GAB1, GAB2, GABARAP, GABARAPL1, GABARAPL2, GAD1, GADD45B, GAL3ST4, GALNT14, GALNT5, GART, GAS1, GAS2L3, GATA3, GBP2, GCAT, GCC2, GCNT1, GCNT2, GCNT4, GCSAM, GDPD1, GDPD2, GEMIN4, GEMIN5, GEN1, GFPT1, GFUS, GGACT, GGH, GINS1, GINS2, GINS3, GINS4, GIPC1, GIPR, GJA5, GJB2, GJB4, GLB1L3, GLCCI1, GLDC, GLI1, GLI2, GLIPR2, GLIS2, GLRX, GLUL, GLYCTK, GMNN, GMPS, GNG11, GNG2, GOLGA7B, GOLT1A, GPAT3, GPI, GPR3, GPR39, GPR63, GPRC5A, GPRC5B, GPRC5C, GPSM1, GPSM2, GPX2, GRAMD1C, GRAMD2B, GRHL1, GRHL3, GRK6, GRWD1, GSDMA, GSDMD, GSE1, GSR, GTF2H3, GTF3A, GTSE1, GULP1, GUSB, H1-2, H2AC6, H2AX, H2AZ1, H2AZ2, H2BC11, H2BC12, H2BC21, H2BC4, H2BC5, H2BC8, H3C4, H3C6, H4C8, HABP4, HAP1, HAS2, HAS3, HASPIN, HAT1, HAUS1, HAUS4, HAUS5, HAUS6, HAUS7, HAUS8, HBEGF, HBP1, HCAR2, HCAR3, HCN3, HDAC5, HDAC9, HDHD5, HEATR1, HECTD4, HEG1, HELLS, HENMT1, HEPHL1, HERC3, HERC5, HFE, HGSNAT, HIC1, HIC2, HID1, HIGD1A, HILPDA, HIRA, HIRIP3, HIVEP2, HJURP, HLA-A, HLA-B, HLA-C, HMGB1, HMGB2, HMGCS1, HMGN2, HMMR, HMOX1, HMSD, HNRNPA1, HNRNPAB, HNRNPD, HNRNPM, HOXA7, HOXC13, HOXD9, HPDL, HPGD, HPRT1, HR, HROB, HS6ST2, HSBP1L1, HSD11B1, HSD3B7, HSP90AA1, HSPA2, HSPA4L, HSPA9, HSPB8, HSPD1, HSPE1, HSPG2, HTRA1, HYAL1, HYLS1, ICAM1, ID4, IDH2, IDNK, IDS, IFFO1, IFI27, IFI27L1, IFRD2, IFT122, IFT56, IFT57, IFT70A, IGF2BP3, IGFBP2, IGFBP3, IGFBP6, IGFLR1, IKBIP, IL12RB2, IL17RE, IL1A, IL1B, IL1R1, IL1R2, IL1RAPL1, IL1RN, IL23A, IL32, IL33, IL33R, IL36G, IL36RN, IL6R, IL7R, ILDR1, ILF3, IMP4, IMPA2, IMPDH2, INAVA, INCENP, ING4, INHBA, INKA1, INPPL1, INSIG1, INSIG2, INTS1, IPO4, IQGAP3, IRAG1, IRAK1BP1, IRAK2, IRF1, IRF6, IRGQ, IRX3, ISG20, ISL1, ISM1, ISY1, ITGA2, ITGA4, ITGA5, ITGB1BP1, ITGB2, ITGB3BP, ITGB8, ITPK1, ITPKC, ITSN2, IVL, IVNS1ABP, JAG1, JAG2, JAM3, JMJD7, JUP, KALRN, KANK2, KAT14, KBTBD6, KCNC3, KCNG1, KCNN4, KCNQ5, KCNS1, KCNS2, KCTD11, KCTD21, KDM3A, KDM4B, KDM6B, KDM7A, KIAA0232, KIAA0319L, KIAA0930, KICS2, KIF11, KIF14, KIF15, KIF18A, KIF18B, KIF20A, KIF20B, KIF22, KIF23, KIF24, KIF2C, KIF3C, KIF4A, KIF4B, KIFC1, KITLG, KLF12, KLF6, KLF9, KLHL13, KLHL24, KLHL28, KLK10, KLK11, KLK12, KLK13, KLK5, KLK6, KLK7, KLK8, KLK9, KLRG2, KMT5C, KNL1, KNSTRN, KNTC1, KPNA2, KPNA7, KPRP, KRABD5, KRT15, KRT19, KRT222, KRT23, KRT31, KRT34, KRT5, KRT6C, KRT7, KRT78, KRT79, KRT8, KRT80, KRT81, KRT9, KRTAP2-3, KYNU, L3MBTL4, LAMA1, LAMA2, LAMA3, LAMB3, LAMB4, LAMC2, LARGE2, LARP6, LAS1L, LATS2, LAYN, LBH, LCE1A, LCE1B, LCE1C, LCE1E, LCE1F, LCE3A, LCE3D, LCE3E, LCE6A, LCN2, LDAF1, LDHB, LEF1, LEMD1, LEPR, LEPROT, LFNG, LGALS3, LGI2, LIAT1, LIF, LIG1, LIG3, LIG4, LIMD2, LIN7B, LIPH, LLGL2, LMBR1L, LMBRD1, LMCD1, LMNB1, LMNB2, LMO7, LMX1B, LNP1, LNX1, LONP1, LOX, LPAR3, LPCAT3, LPXN, LRAT, LRATD1, LRATD2, LRFN1, LRIG1, LRP11, LRP8, LRPPRC, LRR1, LRRC24, LRRC34, LRRC4, LRRC45, LRRC8C, LRRC8E, LRRCC1, LSM5, LSM6, LSM7, LSR, LTB4R, LTB4R2, LURAP1L, LYAR, LYPD3, LYPD6B, LYST, LZTS3, MAB21L3, MAB21L4, MACC1, MACF1, MACROH2A2, MAD2L1, MAFF, MAMDC2, MAML3, MANEA, MANEAL, MANSC1, MAOA, MAOB, MAP1LC3A, MAP1LC3B, MAP2, MAP3K10, MAP3K8, MAP3K9, MAP4K4, MAPDA, MAPK11, MAPK8IP3, MAPRE2, MARCHF2, MARCKSL1, MARCO, MARS2, MAST1, MAST4, MASTL, MATCAP2, MBNL3, MBOAT1, MBTD1, MCCC2, MCFD2, MCM10, MCM2, MCM3, MCM4, MCM5, MCM6, MCM7, MCM8, MCMBP, MCOLN2, MDH1B, MED30, MELK, MEOX1, METAP1D, METRNL, METTL8, MEX3A, MEX3B, MFAP3L, MFSD11, MGARP, MGAT4A, MGLL, MICALL1, MIDN, MIEF2, MINDY1, MINDY2, MIPEP, MIS18A, MIS18BP1, MISP, MITF, MIX23, MKI67, MKRN2OS, MLEC, MLH1, MLPH, MLST8, MMP1, MMP10, MMP11, MMP15, MMP9, MMS22L, MND1, MNS1, MOAP1, MOB3B, MOCOS, MOCS1, MOCS2, MORN1, MORN3, MOSPD1, MOSPD2, MPHOSPH9, MPP1, MPZL3, MR1, MRAP2, MRE11, MRM1, MRPL1, MRPL11, MRPL12, MRPL13, MRPL3, MRPS12, MRPS2, MRPS25, MRTO4, MSH2, MSH6, MT1F, MTARC1, MTBP, MTFR2, MTHFD1, MTHFD2L, MTUS1, MUC16, MUC20, MUC3A, MUTYH, MXD1, MXD3, MXRA8, MYBBP1A, MYBL2, MYC, MYCL, MYCN, MYEOV, MYH14, MYH9, MYL6, MYO19, MYO1D, MYO1E, MYO5B, MYO5C, MYO6, MYOM3, MYRFL, NAA50, NAALADL2, NABP1, NABP2, NAGK, NALF2, NAPA, NAPB, NARS2, NASP, NAT10, NATD1, NCALD, NCAPD2, NCAPD3, NCAPG, NCAPG2, NCAPH, NCAPH2, NCCRP1, NCEH1, NCF2, NCR3LG1, NCS1, NDC1, NDC80, NDRG2, NDRG4, NDUFAF4, NECAP2, NECTIN4, NEDD4, NEFH, NEGR1, NEIL3, NEK2, NEK7, NELL2, NEMP1, NEMP2, NES, NETO2, NEU3, NFATC2, NFE2L3, NFKB2, NFKBIA, NFKBIE, NFKBIL1, NFKBIZ, NGFR, NHLH2, NHP2, NIP7, NIPA1, NIPAL3, NKX1-2, NKX3-1, NLE1, NLRP10, NMU, NNAT, NOB1, NOC3L, NOC4L, NOCT, NOD2, NOG, NOL4L, NOL6, NOLC1, NOP14, NOP16, NOP2, NOP56, NOTCH1, NPDC1, NPEPPS, NPHP4, NPM1, NPM2, NPM3, NPRL3, NR1H3, NR2C2AP, NR4A1, NR6A1, NRBF2, NRG1, NRGN, NRP2, NSD2, NSF, NSMCE4A, NT5C, NT5E, NTN1, NTN4, NTNG1, NUAK2, NUBPL, NUCKS1, NUCLEOLIN, NUDCD2, NUDT1, NUDT11, NUDT15, NUDT21, NUDT5, NUDT6, NUF2, NUFIP1, NUP107, NUP155, NUP160, NUP35, NUP37, NUP93, NUSAP1, NWD2, NXT1, OAS2, OAS3, OAZ1, OCLN, ODF2, OIP5, OLFM2, OLFML2A, OLFML3, OPHN1, OPN3, OPTN, ORC1, ORC6, ORMDL3, OSBP2, OSBPL2, OSBPL5, OSBPL7, OSGEP, OSGEPL1, OSMR, OSR2, OTUB2, OTUD3, OVCA2, OVOL1, OVOL2, OXCT1, OXTR, P2RY1, P4HA2, P4HTM, PA2G4, PABIR2, PABPC4L, PACRGL, PADI3, PAG1, PAGR1, PAICS, PAK1IP1, PALD1, PALMD, PALS1, PAM, PAN2, PAOX, PAPPA2, PAQR8, PARD3B, PARD6B, PARP1, PARPBP, PARVB, PASK, PATJ, PBK, PBXIP1, PCDH1, PCDH9, PCDHGA10, PCDHGB4, PCDHGB5, PCLAF, PCMTD1, PCNA, PCSK9, PDCD1LG2, PDCD2L, PDGFA, PDGFB, PDIA4, PDK1, PDK3, PDLIM2, PDP1, PDPN, PDPR, PDSS1, PEA15, PEDS1, PEG10, PELP1, PEMT, PES1, PEX3, PFAS, PFKFB3, PFKL, PFKM, PGAM5, PGCKA1, PGLYRP4, PGM1, PGPEP1, PGRMC2, PHB2, PHETA1, PHETA2, PHF19, PHLDB2, PHLPP2, PIAS2, PICALM, PIF1, PIGQ, PIGW, PIK3IP1, PIM1, PIMREG, PINK1, PINLYP, PIP4K2C, PKD1L2, PKIB, PKM, PKMYT1, PKN3, PLA2G2F, PLA2G4A, PLA2G4C, PLAAT3, PLAU, PLAUR, PLCB2, PLCB3, PLCB4, PLCD1, PLCD4, PLCH2, PLCXD2, PLD1, PLD5, PLD6, PLEKHA4, PLEKHA6, PLEKHA7, PLEKHA8, PLEKHG6, PLEKHN1, PLEKHO1, PLIN4, PLK1, PLK2, PLK4, PLPP2, PLPP4, PLTP, PLXNA3, PMAIP1, PMEL, PMPCA, PMS1, PNO1, PNPO, PNPT1, PNRC1, POC1A, PODXL, PODXL2, POGLUT3, POLA1, POLA2, POLD1, POLD2, POLD3, POLD4, POLE, POLE2, POLE3, POLG2, POLQ, POLR1A, POLR1B, POLR1E, POLR1F, POLR1G, POSTN, POU2F3, PPAN, PPARA, PPARGC1B, PPAT, PPIF, PPIH, PPL, PPM1L, PPP1R14A, PPP1R3B, PPP1R3G, PPP2R5B, PPRC1, PRC1, PRDM1, PRDM5, PRDX5, PRIM1, PRIM2, PRKCA, PRKCQ, PRKDC, PRLR, PRMT1, PRMT2IP, PRMT3, PRMT7, PROB1, PROCR, PROM2, PROS1, PRPF40B, PRPS1, PRPS2, PRR11, PRR15, PRR15L, PRR22, PRR36, PRR7, PRR9, PRRC2A, PRRG1, PRSS22, PRSS23, PRSS27, PRSS8, PRUNE2, PRXL2C, PSEN1, PSEN2, PSG2, PSG4, PSG5, PSIP1, PSMC3IP, PSMG1, PSMG4, PSRC1, PSTPIP1, PTAFR, PTCHD4, PTGS1, PTGS2, PTMA, PTPN21, PTPN22, PTPRB, PTPRG, PTPRH, PTPRJ, PTPRM, PTPRR, PTPRZ1, PTTG1, PTTG1IP, PUM3, PUS1, PUS7, PXDN, PXYLP1, PYCR3, PYGO1, QDPR, QPCT, QRFPR, QTRT1, QTRT2, R3HCC1L, RAB11FIP1, RAB11FIP4, RAB15, RAB24, RAB36, RAB3B, RAB3IL1, RAB3IP, RAB42, RAB5B, RAB8B, RABEPK, RACGAP1, RAD18, RAD23B, RAD51, RAD51AP1, RAD51C, RAD51D, RAD54B, RAD54L, RAD54L2, RADX, RAET1G, RALA, RALGAPA2, RALGPS1, RALGPS2, RANBP1, RANBP6, RAPGEF2, RAPGEF5, RAPGEFL1, RARA, RASA1, RASA2, RASAL2, RASD1, RASEF, RASGEF1B, RASL10B, RASSF10, RASSF4, RASSF5, RAVER1, RBBP8NL, RBFA, RBL1, RBM14, RBM24, RBMX, RBMXL1, RBP1, RBP7, RC3H1, RECK, RECQL4, REXO1, REXO5, RFC2, RFC3, RFC4, RFC5, RFT1, RFWD3, RFX2, RGS14, RGS17, RGS2, RGS20, RHBDL2, RHNO1, RHOB, RHOF, RHOT2, RHPN2, RIBC2, RICTOR, RILP, RILPL2, RIMS2, RIMS3, RIN1, RIPK1, RIT1, RMI1, RMI2, RNASE4, RNASE7, RNASEH1, RNASEH2A, RNASEH2B, RND1, RND3, RNF122, RNF169, RNF182, RNF19A, RNF208, RNF222, RNF223, RNF24, RNF38, RNF43, RNPEP, ROBO1, RORA, RPA3, RPF2, RPGR, RPGRIP1L, RPIA, RPL22L1, RPL39L, RPL8, RPS2, RPS27L, RPS6KA4, RRAD, RRAS, RRM1, RRM2, RRM2B, RRP1, RRP12, RRP15, RRP1B, RRP8, RRP9, RRS1, RSAD1, RTKN2, RTN4RL1, RUFY3, RUMY2, RUVBL1, RUVBL2, RWDD2A, RXYLT1, S100A12, S100A13, S100A2, S100A4, S100A6, S100A7, S100A9, S1PR5, SAAL1, SAC3D1, SACK1C, SACK1D, SACK1E, SALL4, SAMD10, SAMD12, SAMD4A, SAMD5, SARS2, SASS6, SBK1, SCAMP5, SCAP, SCARA3, SCARB1, SCD5, SCEL, SCFD2, SCN2A, SCN2B, SCN4B, SCNN1A, SCNN1D, SCPEP1, SDHAF3, SEC14L1, SEC22B, SECISBP2, SECISBP2L, SEL1L3, SELENOT, SELPLG, SEMA3A, SEMA3B, SEMA4C, SEMA6A, SEMA7A, SEPTIN3, SERINC1, SERPINB1, SERPINB10, SERPINB12, SERPINB2, SERPINB6, SERPINB7, SERPINB9, SERPING1, SESN2, SESTD1, SEZ6L2, SF3A3, SFI1, SFXN2, SFXN3, SGO1, SGO2, SGPL1, SH2B3, SH2D5, SH3BGRL2, SH3BP1, SH3KBP1, SH3RF1, SHANK2, SHC2, SHC4, SHCBP1, SHISA4, SHMT1, SHMT2, SHQ1, SIGMAR1, SIMC1, SIVA1, SKA1, SKA3, SKIL, SKP2, SLAMF7, SLC10A6, SLC12A7, SLC15A2, SLC16A7, SLC16A9, SLC17A5, SLC19A1, SLC20A2, SLC22A17, SLC25A10, SLC25A19, SLC25A22, SLC25A23, SLC25A37, SLC25A40, SLC25A42, SLC25A5, SLC27A2, SLC27A5, SLC28A3, SLC29A1, SLC2A12, SLC30A2, SLC30A4, SLC35D2, SLC35D4, SLC35F3, SLC35F4, SLC37A4, SLC38A9, SLC3A2, SLC40A1, SLC41A2, SLC43A1, SLC43A3, SLC44A2, SLC44A3, SLC47A1, SLC5A1, SLC67A2, SLC6A11, SLC6A20, SLC7A4, SLC7A5, SLC7A8, SLC8A1, SLC9A2, SLC9A7, SLF1, SLFN13, SLFN5, SLIT2, SLPI, SMAD7, SMC1A, SMC2, SMC4, SMIM10L2A, SMIM14, SMIM22, SMIM34, SMIM5, SMPD3, SMURF1, SMURF2, SNAI2, SNCA, SNCG, SNRNP25, SNRNP40, SNRPA, SNRPD1, SNRPF, SNX16, SNX24, SNX4, SNX5, SNX9, SOCS6, SOD3, SORBS2, SORD, SORL1, SORT1, SOS2, SOWAHB, SOX2, SOX4, SOX6, SOX9, SP6, SPAG5, SPATA2L, SPATA33, SPATA6, SPC24, SPC25, SPDL1, SPICE1, SPINDOC, SPINK6, SPINT1, SPIRE2, SPNS1, SPNS2, SPRED3, SPRR1A, SPRR1B, SPRR2A, SPRR2D, SPRR2G, SPRR3, SPSB1, SPSB3, SPTBN5, SQSTM1, SRGAP3, SRM, SRPX2, SRSF1, SRSF2, SRSF7, SSBP4, SSRP1, ST6GALNAC2, ST6GALNAC5, ST8SIA2, STAC, STAR, STARD8, STAT5A, STBD1, STEAP4, STIL, STK3, STK32B, STMN3, STOM, STOML2, STOX2, STX12, STX19, STYK1, SUCLG2, SUCO, SUGCT, SULT1A1, SULT2B1, SUPT16H, SUV39H1, SUV39H2, SVIL, SYK, SYNGR1, SYNGR3, SYNPO2L, SYNRG, SYT14, SYT8, SYTL2, SYTL4, TAB3, TACC3, TACSTD2, TAF1A, TAF8, TARS2, TARS3, TAX1BP1, TBC1D31, TBX19, TCEA3, TCHHL1, TCN1, TCOF1, TCP11L1, TCP11L2, TCTN1, TDG, TDRD9, TEAD4, TEC, TEDC1, TEDC2, TELO2, TENM2, TENT5A, TEX10, TEX261, TEX30, TFAP4, TFDP1, TFPI2, TGFA, TGFB2, TGFBI, TGFBR3L, TGM2, THADA, THAP12, THAP2, THBS2, THBS3, THEMIS2, THNSL1, THOC6, THOP1, THRB, THSD1, THUMPD2, THYN1, TIAM1, TIAM2, TICAM1, TICRR, TIMELESS, TIMM21, TIMM9, TIMP2, TINCR, TIPIN, TJP1, TJP2, TJP3, TK1, TLE2, TLL1, TLL2, TLR3, TM4SF1, TM4SF19, TM7SF2, TMBIM1, TMC7, TMCC1, TMCC2, TMCC3, TMEM117, TMEM123, TMEM125, TMEM132A, TMEM132B, TMEM161A, TMEM170B, TMEM177, TMEM198, TMEM201, TMEM204, TMEM217, TMEM234, TMEM237, TMEM255B, TMEM263, TMEM265, TMEM38B, TMEM39B, TMEM40, TMEM45B, TMEM47, TMEM51, TMEM61, TMEM74, TMEM86A, TMOD3, TMPO, TMPRSS11E, TMPRSS11F, TMPRSS13, TMPRSS4, TMSB4X, TMT1A, TMTC1, TMX1, TNFAIP2, TNFAIP3, TNFAIP8, TNFRSF10C, TNFRSF10D, TNFRSF11B, TNFRSF8, TNFSF15, TNIP1, TNNC2, TNRC6A, TNS1, TNS3, TOE1, TOMM22, TOMM40, TONSL, TOP1MT, TOP2A, TOP3A, TOPBP1, TOR3A, TOX3, TP53AIP1, TP53BP2, TP53INP1, TP53INP2, TP63, TPM1, TPPP, TPRN, TPX2, TRA2B, TRABD, TRAF1, TRAF3IP2, TRAF4, TRAF7, TRAIP, TRAK2, TRAP1, TRAPPC14, TRDMT1, TREM2, TRERF1, TRIB2, TRIM16, TRIM17, TRIM2, TRIM23, TRIM47, TRIM59, TRIM63, TRIM65, TRIP13, TROAP, TRPV3, TSEN2, TSHZ1, TSPAN1, TSPAN15, TSPAN2, TSPAN4, TSPAN5, TSR1, TTC14, TTC27, TTC9, TTF2, TTK, TTLL12, TTLL7, TTYH1, TTYH2, TUBA1A, TUBA1B, TUBAL3, TUBB2A, TUBE1, TUBGCP3, TUFT1, TWNK, TXNRD1, TYMS, UBE2C, UBE2J1, UBE2S, UBE2T, UBE3D, UBIAD1, UBL3, UBN2, UBR7, UBTD2, UBXN11, UCHL1, UCHL5, UCN2, UGCG, UGT8, UHRF1, ULBP3, ULK1, UNC5A, UNG, UNKL, UPK1B, UPK2, URB1, URB2, USP1, USP13, USP2, USP43, USP53, USP54, USP6NL, UTP15, UTP20, VANGL2, VASN, VDR, VGLL1, VGLL3, VGLL4, VLDLR, VNN1, VRK1, VRK3, VSIG10, VSIR, VSNL1, VWA1, VWA5A, WASL, WBP11, WDHD1, WDR12, WDR3, WDR35, WDR4, WDR43, WDR45, WDR48, WDR5, WDR62, WDR76, WDR77, WDR90, WEE1, WFDC12, WFDC5, WIPI1, WNT10A, WNT5B, WNT7B, WRAP53, WSB1, WWC1, XRCC2, XRCC3, XYLB, YDJC, YEATS4, YOD1, YPEL2, YPEL3, YPEL4, YPEL5, ZBED3, ZBTB20, ZBTB24, ZBTB34, ZBTB46, ZBTB5, ZCCHC24, ZDHHC13, ZDHHC17, ZDHHC18, ZDHHC21, ZDHHC8, ZEB1, ZFAND5, ZFHX2, ZFP3, ZFP36, ZFP42, ZFYVE1, ZGRF1, ZMYM2, ZMYND15, ZNF138, ZNF185, ZNF215, ZNF251, ZNF254, ZNF267, ZNF280B, ZNF286A, ZNF296, ZNF365, ZNF367, ZNF385D, ZNF395, ZNF426, ZNF431, ZNF433, ZNF439, ZNF460, ZNF467, ZNF488, ZNF492, ZNF493, ZNF516, ZNF530, ZNF584, ZNF627, ZNF69, ZNF724, ZNF732, ZNF763, ZNF821, ZNF823, ZNF844, ZNF850, ZNF883, ZNF90, ZNF91, ZRANB3, ZSCAN16, ZSCAN2, ZSCAN31, ZSWIM4, ZSWIM6, ZWILCH, ZWINT

Column: 41467_2022_32098_MOESM13_ESM.xlsx-Fig4j-Overlap; 41467_2022_32098_MOESM13_ESM.xlsx-Fig4k-Gene
Genes (1465): A2ML1, AADAT, ABAT, ABCA12, ABCD1, ABHD10, ABHD4, ABL2, ABLIM2, ABLIM3, ABTB2, ACD, ACKR2, ACOX1, ACP7, ACSS1, ACVR1C, ACVR2B, ADAMTS14, ADAMTS15, ADAMTS9, ADAMTSL1, ADAMTSL4, ADCY3, ADGRF1, ADGRF4, ADGRL2, ADIRF, ADISSP, ADORA2B, ADSL, AFF1, AFG2A, AGO4, AKAP13, AKAP7, AKTIP, ALDH18A1, ALDH1B1, ALDH3A1, ALDH4A1, ALDH7A1, ALG10, ALPL, AMIGO2, AMOTL2, AMPD3, ANKLE1, ANKRD2, ANKRD22, ANKRD33B, ANKRD45, ANKRD46, ANKRD65, ANLN, ANXA9, APCDD1, APLN, AQP9, ARAP2, ARHGAP11A, ARHGAP11B, ARHGAP25, ARHGAP27, ARHGAP30, ARHGDIB, ARHGEF10L, ARHGEF19, ARHGEF37, ARHGEF39, ARID3A, ARL13B, ARL9, ARRB1, ASF1B, ASPM, ATAD2, ATAD5, ATF3, ATG14, ATG9B, ATL2, ATOSA, ATOSB, ATP10B, ATP12A, ATP2B4, ATP2C2, ATP6V1G1, ATP9A, ATXN1, AUNIP, AURKA, AURKB, AUTS2, AZGP1, B3GALNT1, B3GNT3, B3GNT8, BAG2, BAMBI, BARD1, BBS5, BCL2L12, BEAN1, BHLHE40, BICDL2, BIRC5, BKGD, BLACAT1, BLM, BLMH, BMF, BNIP3L, BNIPL, BOC, BOP1, BORA, BRCA1, BRCA2, BRI3BP, BRIP1, BRWD1, BSPRY, BTG1, BTG2, BTN2A2, BUB1, BUB1B, BUD13, BZW2, C11orf91, C15orf62, C18orf54, C1QBP, C1orf116, C1orf74, C21orf58, C2CD4C, C3, C3orf18, C3orf52, C4orf46, C5orf34, C6orf120, C6orf15, C8orf88, CA11, CA12, CAB39L, CACFD1, CACNG4, CACYBP, CAD, CALCOCO1, CALHM5, CAMK2N1, CAMKK1, CAND2, CASZ1, CBR3, CBX2, CC2D2A, CCDC138, CCDC146, CCDC149, CCDC150, CCDC152, CCDC18, CCDC186, CCDC34, CCDC77, CCDC8, CCDC80, CCDC9B, CCL20, CCL5, CCNA2, CCNB1, CCNB2, CCND1, CCNE2, CCNF, CCP110, CD1D, CD24, CD320, CDC14A, CDC20, CDC25A, CDC25B, CDC25C, CDC42BPG, CDC45, CDC6, CDC7, CDCA2, CDCA3, CDCA5, CDCA7, CDCA7L, CDCA8, CDK1, CDK16, CDK4, CDK5R1, CDKL5, CDKN1A, CDKN1B, CDKN1C, CDKN3, CDS1, CDSN, CDT1, CEACAM1, CEACAM19, CEACAM6, CENPA, CENPE, CENPF, CENPH, CENPI, CENPK, CENPL, CENPM, CENPN, CENPO, CENPP, CENPQ, CENPS, CENPU, CENPW, CEP128, CEP15, CEP152, CEP55, CEP78, CEP83, CERCAM, CFLAR, CGAS, CGN, CHAC1, CHAF1A, CHAF1B, CHCHD4, CHEK1, CHIC2, CHMP4C, CHP2, CHPT1, CHRNA5, CHRNB1, CHST10, CHTF18, CIP2A, CIT, CITED2, CKAP2, CKAP2L, CKS1B, CKS2, CLCA2, CLCF1, CLCN5, CLDN1, CLDN11, CLDN16, CLDN23, CLDN3, CLDN4, CLDN7, CLIC4, CLIP1, CLIP4, CLSPN, CLTRN, CMSS1, CNFN, CNGA1, CNTLN, CNTN3, CNTNAP1, CNTRL, COBL, COL18A1, COL22A1, COL3A1, COL7A1, CORO6, COX7A1, COXFA4L3, CPAP, CPE, CPEB2, CPEB4, CPS1, CPVL, CRABP2, CRACR2A, CRB3, CRCT1, CREBRF, CRYBG2, CSPG4, CSRNP1, CST6, CTNNAL1, CTNNBIP1, CTSV, CTU2, CWH43, CXADR, CXCL14, CXCL16, CXCL8, CYB5R1, CYBRD1, CYGB, CYP1B1, CYP27B1, CYP3A5, CYRIA, DAPK1, DAPK2, DAPP1, DARS2, DBF4, DBF4B, DBNDD1, DBP, DCDC2, DCLRE1B, DCP2, DCUN1D3, DDIAS, DDIT3, DDX11, DDX39A, DEK, DENND1B, DENND2A, DENND2C, DENND3, DEPDC1, DEPDC1B, DEPP1, DHDH, DHFR, DHFR2, DHODH, DHRS12, DIAPH3, DIPK2A, DLGAP5, DLK2, DLL1, DLX1, DMC1, DNA2, DNAJB1, DNAJC6, DNAJC9, DNMT1, DOCK10, DOCK11, DOCK2, DONSON, DOP1B, DPP4, DPYSL3, DSC2, DSCAM, DSCC1, DSG3, DTL, DTYMK, DUS3L, DUS4L-BCAP29, DUSP1, DUSP10, DUSP16, DUT, DYNC2I2, DYNLT3, DYRK3, E2F1, E2F2, E2F8, ECM1, EDARADD, EDNRA, EEF2K, EEIG1, EFNA1, EFR3B, EGR3, ELAVL2, ELF3, ELOVL4, EME1, EMP1, ENDOU, EOMES, EPB41L4B, EPHB3, EPHX3, EPN3, EPS8L1, ERBB3, ERCC6L, ERLIN1, ERV3-1, ERVMER34-1, ESCO2, ESPL1, ETV5, EXO1, EXOC6, EXOSC2, EXOSC5, EXOSC8, EXOSC9, EZR, FA2H, FAM111B, FAM131A, FAM161A, FAM167A, FAM216A, FAM229B, FANCA, FANCB, FANCD2, FANCE, FANCG, FANCI, FANCL, FANCM, FAR2, FAXDC2, FBL, FBP1, FBXL16, FBXL20, FBXO10, FBXO27, FBXO3, FBXO32, FBXO5, FBXW10B, FCHO2, FCHSD1, FEN1, FERMT2, FEZ1, FGD3, FGF11, FGF5, FGFBP1, FGFR3, FGFR4, FICD, FILIP1L, FIRRM, FKBP11, FKBP1B, FKBP5, FNDC4, FNIP1, FOXM1, FOXO3, FOXRED1, FRK, FST, FTH1, FTL, FUT3, FZD2, FZD7, G6PD, GAB1, GAB2, GABARAP, GABARAPL1, GAD1, GADD45B, GAL3ST4, GALNT5, GCC2, GCNT2, GCNT4, GDPD1, GEMIN5, GEN1, GGH, GINS1, GINS2, GINS3, GINS4, GIPR, GJA5, GJB4, GLDC, GLI2, GLIPR2, GLRX, GLUL, GMNN, GMPS, GNG11, GNG2, GOLT1A, GPAT3, GPR3, GPR63, GPRC5A, GPSM1, GPSM2, GRAMD1C, GRHL1, GRHL3, GSDMA, GSDMD, GSE1, GSR, GTF2H3, GTSE1, H1-2, H2AC6, H2AX, H2AZ1, H2AZ2, H2BC12, H2BC21, H2BC4, H2BC5, H2BC8, H3C4, H3C6, H4C8, HABP4, HAP1, HASPIN, HAUS1, HAUS4, HAUS6, HAUS7, HAUS8, HBP1, HCAR2, HCAR3, HDAC5, HDAC9, HDHD5, HEATR1, HECTD4, HELLS, HERC5, HID1, HIRIP3, HJURP, HMGB1, HMGB2, HMGN2, HMMR, HMOX1, HMSD, HNRNPA1, HNRNPD, HNRNPM, HOXC13, HPDL, HPGD, HPRT1, HR, HROB, HSBP1L1, HSD3B7, HSP90AA1, HSPA2, HSPB8, HSPD1, HSPE1, HTRA1, HYAL1, HYLS1, ICAM1, ID4, IDS, IGF2BP3, IGFBP2, IGFBP3, IGFBP6, IGFLR1, IKBIP, IL12RB2, IL17RE, IL1R1, IL1RN, IL32, IL33, IL33R, IL36G, IL36RN, IL6R, IL7R, ILDR1, INCENP, INSIG1, IPO4, IQGAP3, IRAG1, IRAK2, IRF6, IRX3, ISG20, ISL1, ISM1, ISY1, ITGA4, ITGB8, ITPKC, IVL, JAG2, JAM3, JUP, KALRN, KBTBD6, KCNC3, KCNG1, KCNN4, KCNQ5, KCTD11, KCTD21, KDM3A, KDM4B, KDM6B, KDM7A, KIF11, KIF14, KIF15, KIF18A, KIF18B, KIF20A, KIF20B, KIF22, KIF23, KIF24, KIF2C, KIF4A, KIF4B, KITLG, KLF12, KLHL24, KLK10, KLK11, KLK12, KLK13, KLK5, KLK6, KLK7, KLK8, KLK9, KMT5C, KNL1, KNTC1, KPNA2, KPNA7, KPRP, KRT15, KRT19, KRT23, KRT31, KRT34, KRT6C, KRT7, KRT78, KRT79, KRT80, KRT81, KRT9, KRTAP2-3, KYNU, LAMA2, LAMC2, LARGE2, LATS2, LAYN, LCE1A, LCE1B, LCE1C, LCE1F, LCE3D, LCE3E, LCE6A, LCN2, LDAF1, LDHB, LEMD1, LEPR, LEPROT, LFNG, LGALS3, LGI2, LIF, LIG1, LIG4, LIMD2, LIPH, LLGL2, LMBR1L, LMBRD1, LMNB1, LMNB2, LMO7, LMX1B, LNP1, LNX1, LPAR3, LPCAT3, LPXN, LRAT, LRATD1, LRATD2, LRIG1, LRP8, LRR1, LRRC24, LRRC34, LRRC4, LRRC45, LRRC8C, LRRCC1, LSM5, LTB4R, LTB4R2, LURAP1L, LYAR, LYPD3, LYST, LZTS3, MAB21L4, MACC1, MAD2L1, MAML3, MANSC1, MAP1LC3A, MAP2, MAP3K10, MAP3K8, MAP3K9, MAPDA, MAPRE2, MARCHF2, MARCKSL1, MAST1, MAST4, MASTL, MATCAP2, MBNL3, MBOAT1, MCM10, MCM2, MCM3, MCM4, MCM5, MCM6, MCM7, MCM8, MCMBP, MED30, MELK, MEOX1, METRNL, MFAP3L, MGAT4A, MIEF2, MINDY1, MINDY2, MIS18A, MIS18BP1, MITF, MKI67, MKRN2OS, MLEC, MLH1, MLPH, MMP1, MMP10, MMP15, MMS22L, MND1, MNS1, MOB3B, MOCS1, MORN3, MPHOSPH9, MPP1, MPZL3, MRM1, MRPL11, MRPL12, MRPL3, MRTO4, MSH2, MSH6, MTARC1, MTBP, MTFR2, MTHFD1, MUC16, MUC20, MUC3A, MUTYH, MXD1, MXD3, MYBL2, MYCN, MYEOV, MYH14, MYO19, MYO5B, MYO5C, MYRFL, NAALADL2, NAGK, NAPB, NARS2, NASP, NAT10, NATD1, NCALD, NCAPD2, NCAPD3, NCAPG, NCAPG2, NCAPH, NCAPH2, NCCRP1, NCF2, NDC1, NDC80, NDRG2, NDRG4, NECTIN4, NEIL3, NEK2, NELL2, NEMP1, NEMP2, NES, NETO2, NFATC2, NFKB2, NFKBIZ, NGFR, NHLH2, NIPA1, NKX3-1, NLE1, NLRP10, NOC3L, NOCT, NOD2, NOP14, NOP16, NPDC1, NPEPPS, NPM1, NPM3, NRG1, NRGN, NRP2, NSD2, NSMCE4A, NTN4, NUCKS1, NUCLEOLIN, NUDT1, NUDT11, NUDT21, NUF2, NUP107, NUP155, NUP37, NUP93, NUSAP1, NWD2, OAS2, OAS3, OCLN, ODF2, OIP5, OLFM2, OLFML2A, ORC1, ORC6, OSBP2, OTUB2, OVOL1, OXCT1, OXTR, P4HTM, PA2G4, PABIR2, PABPC4L, PADI3, PAGR1, PAICS, PALD1, PAM, PAQR8, PARD3B, PARD6B, PARP1, PARPBP, PATJ, PBK, PBXIP1, PCDH1, PCDH9, PCDHGA10, PCDHGB4, PCDHGB5, PCLAF, PCNA, PCSK9, PDGFB, PDIA4, PDK3, PDPN, PDSS1, PEDS1, PEG10, PFAS, PFKM, PGCKA1, PGLYRP4, PGPEP1, PHF19, PHLPP2, PIF1, PIK3IP1, PIM1, PIMREG, PINK1, PINLYP, PKD1L2, PKIB, PKMYT1, PKN3, PLA2G2F, PLA2G4A, PLA2G4C, PLAAT3, PLAUR, PLCB4, PLCD1, PLCD4, PLCXD2, PLD1, PLD5, PLEKHA6, PLEKHA7, PLEKHA8, PLEKHG6, PLEKHN1, PLEKHO1, PLK1, PLK4, PLPP2, PLTP, PMAIP1, PMEL, PMS1, PNPO, POC1A, PODXL, POGLUT3, POLA1, POLA2, POLD1, POLD3, POLD4, POLE, POLE2, POLQ, POLR1B, POLR1G, POSTN, POU2F3, PPARGC1B, PPAT, PPIH, PPL, PPM1L, PPP1R14A, PPP1R3B, PRC1, PRDM1, PRDM5, PRIM1, PRIM2, PRKCA, PRKDC, PROCR, PROM2, PROS1, PRPF40B, PRPS1, PRPS2, PRR11, PRR15, PRR15L, PRR36, PRSS22, PRSS23, PRSS27, PRSS8, PRUNE2, PSEN1, PSG2, PSG4, PSG5, PSIP1, PSMC3IP, PSMG1, PSRC1, PTCHD4, PTGS1, PTMA, PTPRJ, PTPRM, PTPRR, PTPRZ1, PTTG1, PUS7, PYCR3, PYGO1, QDPR, QPCT, RAB11FIP1, RAB15, RAB24, RAB3IP, RAB5B, RACGAP1, RAD18, RAD23B, RAD51, RAD51AP1, RAD54B, RAD54L, RAD54L2, RADX, RAET1G, RALGAPA2, RALGPS1, RALGPS2, RANBP1, RAPGEF2, RAPGEF5, RAPGEFL1, RARA, RASA1, RASA2, RASAL2, RASD1, RASEF, RASGEF1B, RASL10B, RASSF5, RAVER1, RBBP8NL, RBL1, RBM14, RBMX, RBP7, RECQL4, RFC2, RFC3, RFC4, RFC5, RFX2, RGS14, RGS17, RGS2, RHNO1, RHOF, RHPN2, RIN1, RIT1, RMI1, RMI2, RNASE7, RNASEH2A, RNASEH2B, RND3, RNF208, RNF222, RNF223, RNF24, RNF38, RORA, RPA3, RPL22L1, RPL39L, RPS27L, RRAD, RRM1, RRM2, RRP9, RSAD1, RTKN2, RTN4RL1, RUMY2, RUVBL1, RXYLT1, S100A12, S100A2, S100A4, S100A7, S100A9, SAC3D1, SACK1D, SACK1E, SALL4, SAMD10, SAMD5, SASS6, SCARB1, SCD5, SCEL, SCN4B, SCNN1A, SCNN1D, SEC14L1, SECISBP2, SECISBP2L, SEMA7A, SEPTIN3, SERPINB1, SERPINB10, SERPINB12, SERPINB2, SERPINB7, SERPINB9, SESN2, SESTD1, SF3A3, SFXN2, SFXN3, SGO1, SGO2, SH2B3, SH2D5, SH3BGRL2, SH3KBP1, SHANK2, SHC2, SHCBP1, SHISA4, SHMT1, SHMT2, SIMC1, SIVA1, SKA1, SKA3, SKIL, SKP2, SLAMF7, SLC15A2, SLC16A7, SLC16A9, SLC17A5, SLC19A1, SLC20A2, SLC25A23, SLC25A40, SLC25A42, SLC25A5, SLC27A2, SLC28A3, SLC29A1, SLC2A12, SLC30A2, SLC35D2, SLC35F4, SLC38A9, SLC41A2, SLC43A1, SLC43A3, SLC47A1, SLC5A1, SLC67A2, SLC7A4, SLC7A5, SLC7A8, SLC8A1, SLC9A7, SLF1, SLFN13, SLPI, SMC1A, SMC2, SMC4, SMIM14, SMIM22, SMIM5, SMPD3, SMURF1, SMURF2, SNAI2, SNCA, SNCG, SNRNP40, SNRPA, SNRPD1, SNRPF, SOCS6, SOD3, SORBS2, SORD, SORL1, SORT1, SOWAHB, SOX9, SP6, SPAG5, SPATA2L, SPC24, SPC25, SPDL1, SPINDOC, SPINK6, SPINT1, SPNS2, SPRR1A, SPRR1B, SPRR2A, SPRR2D, SPRR2G, SPRR3, SPSB1, SPTBN5, SQSTM1, SRGAP3, SRM, SRPX2, SRSF1, SRSF2, SRSF7, SSBP4, SSRP1, ST6GALNAC2, STAR, STEAP4, STIL, STK32B, STOML2, STOX2, STX12, STX19, SUCO, SULT2B1, SUPT16H, SUV39H1, SUV39H2, SVIL, SYNGR1, SYNRG, SYT8, SYTL2, SYTL4, TACC3, TACSTD2, TAF1A, TBC1D31, TCHHL1, TCN1, TCOF1, TCP11L2, TDRD9, TEAD4, TEC, TEDC1, TEDC2, TELO2, TENM2, TEX30, TFAP4, TFPI2, TGFA, TGFBI, TGFBR3L, TGM2, THBS2, THEMIS2, THOC6, THYN1, TIAM1, TIAM2, TICRR, TIMELESS, TIMP2, TINCR, TIPIN, TJP3, TK1, TM7SF2, TMBIM1, TMC7, TMCC1, TMEM117, TMEM125, TMEM132A, TMEM170B, TMEM201, TMEM204, TMEM217, TMEM237, TMEM265, TMEM40, TMEM45B, TMEM47, TMEM86A, TMPO, TMPRSS11E, TMPRSS11F, TMPRSS13, TMPRSS4, TMT1A, TMTC1, TNFAIP2, TNFRSF10C, TNFRSF10D, TNIP1, TOE1, TOMM40, TONSL, TOP2A, TOPBP1, TOR3A, TP53AIP1, TP53INP1, TP53INP2, TP63, TPM1, TPPP, TPX2, TRA2B, TRAIP, TRAK2, TRDMT1, TRERF1, TRIM16, TRIM17, TRIM2, TRIM47, TRIM59, TRIM63, TRIP13, TROAP, TRPV3, TSPAN1, TSPAN15, TSPAN5, TTC9, TTF2, TTK, TTYH1, TUBA1B, TUBB2A, TWNK, TYMS, UBE2C, UBE2J1, UBE2S, UBE2T, UBL3, UBN2, UBR7, UCHL5, UCN2, UHRF1, ULK1, UNG, UPK1B, UPK2, USP1, USP2, USP53, USP54, USP6NL, UTP20, VASN, VGLL1, VGLL3, VLDLR, VNN1, VRK1, VSIG10, VSIR, VWA5A, WBP11, WDHD1, WDR35, WDR4, WDR62, WDR76, WFDC12, WFDC5, WIPI1, WRAP53, WSB1, WWC1, XRCC2, XRCC3, YOD1, YPEL2, YPEL3, YPEL4, YPEL5, ZBTB34, ZBTB46, ZBTB5, ZDHHC21, ZFHX2, ZFP3, ZFP36, ZFP42, ZGRF1, ZMYND15, ZNF138, ZNF185, ZNF251, ZNF254, ZNF267, ZNF280B, ZNF296, ZNF365, ZNF367, ZNF395, ZNF426, ZNF431, ZNF433, ZNF439, ZNF460, ZNF467, ZNF488, ZNF492, ZNF493, ZNF69, ZNF724, ZNF732, ZNF763, ZNF823, ZNF844, ZNF91, ZSCAN16, ZSCAN31, ZSWIM4, ZWILCH, ZWINT
